Paper: PMC12163166
Source: Rummagene, which extracts columns of genes from supplementary tables. Genes are given as human symbols even where the study used another organism, and not in the table's order.

Column: mmc1.docx-0-Gene
Genes (13): GAS6, FASLG, CXCL8, SERPINF1, LOXL1, RPE65, CNTF, CFH, LHX2, MYRIP, CCL2, TIMP3, VEGFA

Column: mmc1.docx-1-Antibody
Genes (5): BEST1, MITF, LRAT, RPE65, RLBP1
